Paper: PMC6298676
Source: Rummagene, which extracts columns of genes from supplementary tables. Genes are given as human symbols even where the study used another organism, and not in the table's order.

Column: pone.0208132.s004.xlsx-SIENNA3-Gene_Symbol
Caption: no MC activation genes and the CD33+ negatively-correlated module (darkolivegreen) contained only one, GAS7 (**S4 Table**)  Composition of negatively-correlated MC WGCNA modules.(XLSX)  Click here for additional data file
Genes (225): SHLD2, SGSM2, SLC25A6, PTCD3, LSM4, PHF20, TPCN1, VENTX, RPS7, FLII, FYN, SYK, IARS1, FBXO21, LYRM4, UBE2I, KATNB1, FTSJ3, HEMK1, CIITA, LY86, ATIC, SEC11A, GDPD5, RPL15, CYRIA, EPRS1, NHERF1, AKR7A2, PABPC4, RPS17, RPL3, ITPA, TPM1, RCN1, FBL, NAP1L1, EIF3A, C2orf68, CCDC69, PFKM, KLHDC10, ECHS1, HLA-DMA, CYP27A1, GLG1, RPS10, NPM1, GSS, AP2B1, ATP5ME, GOLGB1, PHB2, SNCA, ATRN, PDCD11, MAN1C1, LRRC47, FOLR2, RPL22, EIF4B, NAE1, MXI1, GATAD1, TAF15, SRSF4, SDR39U1, SIVA1, ALOX5, GOT2, FKBP11, SLC5A3, MMS19, SUGP2, MAP4, NUP93, AFG3L2, AUP1, MDH2, PRKCB, RPL19, GAS2L1, MPRIP, FUBP1, SORL1, SRSF5, EIF2D, LZTFL1, MGST2, ARMCX6, SFPQ, TXN2, NONO, SLC11A2, NPEPPS, CASC3, ZNF395, DCTD, FBRS, FCER1A, RPS16, IVNS1ABP, MPST, RPLP0, FBXO42, ISG20L2, CAPN3, EIF3H, IMPDH2, SH3YL1, RCC1, DGLUCY, PAM, DVL1, POLD2, EIF2B5, PSKH1, ABCC5, RPS23, COIL, STARD7, KAT2A, PPOX, HEBP1, THAP11, ATP5MG, CD244, ACYP2, APEX1, ZNF32, DUS1L, OSBP, YWHAB, PRKDC, HDLBP, MAPK7, EIF3D, GRWD1, RPS6, CCT3, IPO5, ACIN1, CRTAP, KDM6B, EEF2, RPS27A, EIF2B3, TBC1D12, ENG, INTS3, COX4I1, POLR2H, HADHA, PCBP2, FAM162A, RPS9, TUBG1, LETMD1, EIF1, CKAP4, SPSB3, HLA-DQA1, CDK19, LSG1, COPZ1, RPS3, DHX9, UQCRC2, EIF3L, EIF3F, OXA1L, SGPL1, LDHB, SPG7, AHNAK, SRPRB, CTNS, ARIH2, ARL1, ST13, MAP4K1, TSEN34, ASB8, ILF3, BTF3, VPS4A, RPA1, EIF3E, SKP2, POLR2I, TARDBP, PTAFR, EIF2B4, CDC16, RPLP1, RPS4X, CCNB1IP1, HNRNPDL, SET, REPIN1, CAMLG, PMM2, ANAPC5, RAE1, SND1, EIF4EBP2, PON2, CDK10, LAS1L, CES2, TST, MRPS35, AHCYL1, FXN, EIF3K, SPINT2, HINT1, HNRNPA1, MBD1, METTL25B, COX7C, ACP1, FASTK, SLC25A5, SPCS2

Column: pone.0208132.s004.xlsx-DARKOLIVEGREEN-Gene_Symbol
Genes (224): AKAP8L, PLCB2, RCC1, RIPOR1, CUX1, KLC2, PSME3IP1, P4HTM, GTF3A, PDLIM1, ZDHHC7, RRP9, TRMT1, NSG1, PIEZO1, MTX1, ASCC2, CTDSP1, ITPA, TTLL4, PFAS, PHF10, DYRK2, CHD3, GRK6, CNOT9, BRD3, ZNF574, CNPY3, COG4, ARHGEF18, RRP8, PRKACA, TSC2, UNC119, ITPKB, TNFRSF8, TMC6, MLEC, RPS17, RSL1D1, SHMT2, CMC4, LYL1, OAZ2, ADISSP, VARS1, NSUN5, CLTB, RGS3, DTX4, GSE1, RPL3, DNAJC4, RPS10, CASC3, DNAJA3, FLAD1, EIF4B, RPL35, CASP9, PLEKHJ1, ARHGAP4, OXLD1, UBA52, GJD2, MAPK7, POU2F2, METTL25B, TOR3A, SH2B2, MNT, KRI1, PSD4, TPPP3, NUMA1, DHX30, CABIN1, PGLS, SEPTIN9, SIGIRR, DPEP2, EIF2B4, CCNB1IP1, DCAF8, HDGF, RNF220, C1orf50, KAT8, RNF25, MYO19, MAP3K3, NTHL1, EIF3H, TEX264, PINK1, UBE2I, GATA2, SLC25A6, DCXR, ECSIT, VENTX, ITFG2, CUTA, TRAPPC6A, RPL22, ICMT, TSPAN32, POLRMT, WDR74, SGF29, P2RX1, SRSF5, DCTPP1, SETD1B, C1orf35, WAS, VPS51, CDKN1C, BAG2, RUSC2, ACAP1, ATM, RMND5B, VAV1, TNPO3, INTS15, CST4, TMEM80, SCAP, ARL2, PPM1F, TBL3, RARA, HDAC7, LAS1L, LSM14A, EEF2, GAS2L1, NPRL2, SIPA1, RPL38, ABCF3, WIZ, FXR2, AIP, RTN1, SERP1, NDRG3, IL16, RPS9, RPS28, MRPS2, ASB13, TBC1D17, HK3, RXRA, RPL37A, SURF1, RASGRP2, SNRPA, RER1, HECTD3, DPH5, ZNF500, NRGN, LDOC1, FAM53B, TIAM1, EIF3F, KCMF1, TFEB, RPS4X, MEA1, DGKZ, SH2B1, FCHO1, GMPS, ZNF710, GAS7, SLC12A7, RUSC1, ZMYM3, NOP2, PEBP1, MAST3, TXNL4B, REPIN1, SH3BP4, POLR1C, MAST4, CD1C, S1PR4, CLK3, LYPLA2, SPINT1, EPRS1, IMPDH2, CAD, HDAC5, UBXN1, ARHGEF2, TRIM28, NME3, G6PD, KLF2, RPL12, MAP4K1, RNPEPL1, DXO, ACAA1, PWP2, ARHGEF1, INPPL1, CCDC85B, NLE1, IL11RA, CIAPIN1, PIH1D1, RBCK1, DELE1, ZNF692, POGLUT1, AMPD2

Column: pone.0208132.s002.xlsx-Table_S1-Unnamed_1
Caption: Mϕ activation were observed among the DE genes in both active and inactive patients (**S2 Table**)  Differentially expressed polarization genes in SLE CD14+ MC.M1- and M2-associated polarization genes found in LIMMA DE analysis of CD14+ MC in active and inactive SLE.(XLSX)  Click here for additional data file
Genes (44): IFI44L, FAS, CCR1, OAS2, IRF7, GAS7, HNMT, SLC2A6, TGFBI, SLC31A2, IFIH1, IFI35, IFIT3, IFITM3, IFI44, IL15RA, PFKP, IFIT1, HESX1, PSME2, OASL, XAF1, HLA-A, IFI6, IFI27, MS4A6A, SLC38A6, IFIT2, CHN2, BIRC3, TLR5, IFNGR2, IFIT5, DAB2, IFI16, CXCL10, CERK, CA2, IL1RN, LTA4H, IFITM1, MS4A4A, IRF1, IFITM2

Column: pone.0208132.s002.xlsx-Table_S1-Unnamed_6
Genes (38): IFIT3, IL15, SLC2A6, CCR1, CERK, DAB2, IFITM2, CXCL10, IFI35, IFNGR2, IRF7, PFKP, HLA-E, TGFBR2, IFIH1, IFIT1, OASL, IFI16, MS4A4A, IFI44L, OAS2, CXCL11, XAF1, IFITM3, HESX1, IFI44, IFI27, IFIT5, IL15RA, APOL6, IFI6, IFITM1, IL1RN, IFIT2, HEXB, VCAN, FAS, PSMB9
